Paper: PMC4196788
Gene lists read by software from the paper's tables and supplementary files (Rummagene). Names were converted to human gene symbols, whatever the organism studied; row order is not kept.

Column: ott-7-1733.pdf-2-Gene
Genes (11): CCL7, ITGA7, MMP7, KISS1, NR4A3, MMP2, TIMP3, MET, SSTR2, TSHR, ETV4
